Paper: PMC9496182
Source: Rummagene, which extracts columns of genes from supplementary tables. Genes are given as human symbols even where the study used another organism, and not in the table's order.

Column: biomolecules-12-01179.nxml--Gene_Name
Caption: criteria, but with the unadjusted p-value < 0.05 in the analysis (Table 2 and **Table 3**)  Large PDA significant proteins from immunoassay. Statistically significant cytokines (p-value < 0.05) differentiating large PDA from no PDA, as determined by immunoassayIL1RAIL8IL6CCL4IL10CCL3IL1betaCCL11
Genes (7): CCL4, IL1B, IL10, CCL11, CCL3, CXCL8, IL6
